Paper: PMC6508666 (part 2 of 2)
Source: Rummagene, which extracts columns of genes from supplementary tables. Genes are given as human symbols even where the study used another organism, and not in the table's order.

Column: NIHMS1528294-supplement-4.xlsx-UbE1i_total_protein_quant-Gene_Symbol
Caption: a robust reduction in the abundance of the clear majority of ubiquitylated peptides identified (**Table S3**)
Genes (1873): RUVBL2, RPE, SNRNP200, TFG, HNRNPA0, POLR1D, EIF3B, DDB1, TMPO, GSTP1, SUB1, PGD, STX12, ALDOA, HP1BP3, EPHA2, PYGM, GYS1, HMGCS1, PHF6, NUMA1, DNTTIP2, ACTC1, NUDT2, PEX19, GDI2, LDHA, RBMX, DYNC1LI2, FERMT2, RPS21, EIF3D, ASS1, TOMM70, NMT1, TMOD3, NDUFA6, POLR2A, SNRPD1, EIF3F, THOC2, GTF2F2, CAPNS1, STIM1, PTBP1, PCK2, DECR1, PPP3CA, RNMT, SH3KBP1, CNN3, SUGT1, S100A14, MTAP, U2SURP, OGT, EIF4A1, TRIM25, EXOSC8, ME1, TPD52L2, GAPDH, ESYT1, MTCH2, CNBP, CARHSP1, PSMD4, ERCC3, H2AC1, SLC7A5, LRRC47, NOC3L, MCM7, SORD, UGDH, PRPF6, DNAJC8, PCBP1, RAB6A, MOB1A, PPIB, PPME1, FIP1L1, VDAC1, RFC5, NASP, PSMB1, MRPS7, HNRNPA3, STXBP1, BZW1, PTPN2, ATOX1, TNPO2, DDX39B, HNRNPA1, SRSF10, OGDH, NDRG1, ELP3, RAD23A, FMN2, ERCC6L, RSL1D1, PES1, MARCKS, GMFB, PRDX3, CKAP5, ITPRID2, RPS12, UROD, FKBP8, RPL18A, RPL22L1, UQCRB, HNRNPH1, HPRT1, LDHB, UBE2I, PRPSAP1, RPL17, HNRNPL, PDP1, CSE1L, BAIAP2, CRABP2, COPG1, ANXA2, CCT4, PPFIA1, BABAM1, NUDCD2, GAR1, NDUFA9, DEK, ZFR, RAB9A, PFAS, SERPINB9, NEDD8, HMGB1, DGLUCY, LASP1, ERH, UTP15, TSNAX, IDH2, LMNB1, MCM3, AK2, XPO5, SSRP1, SF3B2, NHERF1, PTRH2, SGPL1, CHD4, GET3, LHPP, PDCD10, FRMD4A, ENOPH1, TXNL1, SART1, SQSTM1, YWHAQ, PDCD6IP, ACO1, GOLGA3, BCAP31, PMPCA, HMGN5, ITGAE, ATP5PF, TUBB2A, RSU1, RAB21, RPS3, NME2, MFAP1, RAB11B, MKI67, FDPS, VAPA, PABPN1, UNC45A, H3-3A, RRBP1, NOP2, SUMO2, ALDH2, MIX23, SMC1A, CWF19L1, GTF3C4, UBA5, SPR, RBBP7, HNRNPUL1, GART, C19orf33, TFRC, SNRPA1, CDC42, MTX1, PHF5A, SPTBN1, EIF3E, TBL3, GLO1, GPX8, RRP12, ERO1A, NSD2, TKFC, ABHD10, NOP58, PCID2, DDX18, TCP1, ILKAP, EPHX1, DBN1, ITPA, DNM1L, RRP9, RAB2A, PSMA5, DCTN2, ABCF2, KRT80, HDAC2, BOLA2, TXNDC12, CDC37, ST13, PREP, ZMPSTE24, EPB41L2, KRT8, PPP2R1B, MTHFD2, SNX27, TNRC6B, PTBP3, AKAP8, SUPT6H, DYNC1H1, PSMG1, TAX1BP3, POLR2C, NPLOC4, PPA1, RAB1B, NEMF, NUP153, CDC73, SNRNP70, DHCR7, MRPS21, RAB3GAP1, RPL23A, ADSS2, ALDH18A1, AK3, WDR43, HMGB2, TAF15, RPAP3, RARS1, OGFR, NQO1, PFDN2, DSP, PPP1R10, UPF3B, SARNP, ARF1, SMC3, ELP1, PRPF40A, DTYMK, NDUFB10, PLS1, DNAJA1, PPIH, LUC7L2, HMBS, PLCB3, SEH1L, CCT5, RGPD1, CNN2, ANP32A, HNRNPF, TLN1, ACTR1A, NUP35, PRPF38A, DDOST, EBNA1BP2, TBL2, NOC4L, SHTN1, GNAI2, RCN2, LRBA, GNPDA1, NAA50, METAP1, CISD2, MARCKSL1, ITGB1, HMGB3, DDX47, DDX19A, RPL36A, PDHA1, GEMIN5, RAN, MRPL57, EPRS1, MTHFD1L, NCBP1, MAP2K1, MACROH2A2, CAPN2, ATP5F1C, MYO6, PRPF8, CSNK1A1, EIF3I, SRP9, MRPL1, RNF20, BTF3, PABPC4, ACSL5, SNCG, NCKAP1, TACC3, FLNC, RAC1, RPL4, CA2, RPS15, AP3D1, UFM1, SPTAN1, FXR1, ABRACL, IKBKG, H3C15, RPSA, CDK2, PRRC1, BAG3, PSMC1, GRB2, PHC2, MYOF, ATP6V1E1, PCMT1, GORASP2, GSTO1, PRMT5, RBM8A, MCTS1, AGL, PSMA3, MBNL1, UBAP2, KRR1, SDHA, FLYWCH2, CSTF2T, USP4, DCTN1, PHB1, HSPB1, SMARCD2, HSPA4L, APEH, NPM1, CCDC12, PRDX1, IPO7, CSNK2A2, C8orf33, OTUB1, COPS3, RPL3, DHRS7, AIP, UBE2S, RPRD1B, NPM3, PPP6R1, HM13, EIF2S3, CNPY2, USP5, RNPEP, SLIRP, CHTF18, PBK, CAD, RRM2, CAT, FN3KRP, SRSF5, ZYX, TPI1, RTCB, SH3GL1, KPNA2, LONP1, RPS5, C1QBP, GCSH, XPOT, MRPS23, POR, RAE1, FUCA1, SAE1, PSMD7, MAGED2, SAR1A, PSME1, ALDH1A3, CSTB, ATL3, GTF2B, ATP2A2, U2AF2, VAT1, HADHB, SLC1A5, BUB3, DNAJB1, BAZ1B, RRS1, PGAM5, ILF2, PQBP1, CSNK2A1, TOP2A, MRPL19, BRIX1, PGAM1, PFN1, GAA, FAU, PUS7, RRM1, PEBP1, RBM12, PNP, SUFU, CELF1, SFPQ, ATXN10, PSMD12, MCM4, MYCBP, EML4, CALD1, DLST, ATP5F1D, PITPNB, KRI1, MBOAT7, PYGL, RBM3, COMMD3, SP1, RPL36, G3BP2, WDR36, VPS35, NOP14, WAC, EXOSC3, FAF1, TOMM20, TTLL12, HSP90AB1, ACOT13, PCM1, SRP68, MRPS31, RPRD1A, HSPA4, PSMB3, HADH, NFXL1, ESRP1, TPM4, TMCO1, SFXN1, FKBP5, DLAT, KHDRBS1, SMU1, PSAT1, RPL34, YWHAG, YTHDF2, NUP205, URB2, RPL22, GANAB, STAT1, MRPS16, PPP2CA, RRP1B, STXBP2, SF3B5, TRIM28, PFDN5, SEC61A2, EIF3A, USP10, H4C1, MRPL21, MRPS35, ATP5PD, PFN2, HADHA, DDX39A, LMNA, DENR, LAD1, PAPSS2, RANBP2, THOP1, VPS29, SUPT16H, HNRNPU, PAFAH1B1, UBA52, ATIC, DYNLL1, TRIR, COPZ1, ITGA6, EZR, TMSB4X, RPN1, FASTKD4, SF3B6, HINT1, PKM, PAPOLB, PDS5A, PAICS, ARL6IP4, METAP2, CUL3, PARP1, RGS10, TUBA4A, DDX6, PSMC6, BRI3BP, PRPS1, CRYZ, MYG1, USP14, ERI1, NAE1, LRPPRC, SLC25A5, DDX21, DNM2, AK4, CALU, RBBP4, SMARCA5, ACTN1, RCC2, ALYREF, ATXN2L, UQCRC1, SF3B4, SCAMP1, HBS1L, MALSU1, PRMT1, DHCR24, AIFM1, SRSF1, MRPS27, KIF23, ZFAND5, OXSM, COTL1, ATP6V0A1, VARS1, NUP188, MANF, GRSF1, TMEM165, ACADVL, RPL5, RPL35, RPL30, PRDX6, SRPK1, ELOC, MRPL43, HK1, YBX1, KARS1, ACTG1, TRIP12, AARS1, HNRNPD, UCK2, HNRNPUL2, FKBP4, FABP5, DHX29, MAGOH, DDX54, SFN, AK1, MIA2, ATP5PO, SZRD1, MYBBP1A, GYG1, HCFC1, H1-0, COPS5, MCMBP, UBE2L3, MAOB, ATP1B1, PSMD6, PYCR1, SNRNP40, IDE, RRP1, BANF1, RPL24, RPS18, TCEA1, PPP1R7, PPP6R3, BAG6, RCOR1, CYB5R3, YARS1, MYL12B, MYH14, FTSJ3, H2BC12L, HARS2, CLTA, FKBP15, EIF4A2, VTA1, NAMPT, ABCF3, CYRIB, NAXE, RAD21, TES, SOD1, LUC7L3, HDGF, NUP50, CTR9, TNPO3, UBR7, RPS27, CALM1, DNAJB11, GINS1, UTP25, ILK, DDX52, PDE12, RACGAP1, NIF3L1, EYA3, PNO1, ARCN1, USP39, CAP1, NFU1, MRPL4, IDH3A, ENSA, RNF2, DNMT1, UPF2, DSTN, MAGEB2, RPL35A, DIS3, TCF25, EIF3G, RPS3A, SMS, RBM25, RPS25, SRRM2, UCHL5, UQCRFS1, NOSIP, KDM1A, CORO1C, CDV3, SRSF9, DAP3, RPS26, PPIF, SERPINB7, GLS, DDX42, SHC1, RPS27L, SRRT, UBE2L6, PPP2R1A, ARF6, FARSA, VPS28, ENO1, EIF3J, HMGA2, WDR1, NUP98, INTS9, CUL1, DCXR, CDK1, RPS13, FAM169A, PCBD1, PIK3C2A, CCAR2, APIP, EXOSC10, MPHOSPH6, MRPS18B, TOR1AIP1, EIF4G2, MTPN, PSME2, PDLIM7, VCP, SH3PXD2B, SRM, ACACA, CCT2, SSB, TBCA, PWP2, CTCF, ARF4, PLIN3, ACOX1, CRIP2, FOXK2, MACROH2A1, ADAR, RPL8, WDR12, SYNCRIP, TXLNA, BLVRA, POMP, PPA2, NAPA, POLDIP3, AAR2, RALY, GTF2E2, ETFB, DPY30, TECR, SRP54, NUP54, AP2A1, ACTN4, PSMA2, ANKRD17, CPNE3, MSH2, ACIN1, AHNAK, BIN1, PRKACB, DUSP12, TOMM34, S100A11, POLR2G, UBA1, CAND1, BLMH, FOSL2, RAB14, RPS4X, DDIT4, EIF4G1, TSLIG3A, PDXDC1, CPT2, SLK, INTS3, UBA6, OLA1, IPO5, TERF2, EIF2S2, VBP1, RPS20, EPS8L2, YARS2, ALDH9A1, ANXA3, YJU2, SRP72, CYCS, AP1S1, NDUFS4, COPS4, CYP51A1, ACBD3, ELAVL1, TRIP10, SERPINB1, XRN2, TPM2, FKBP3, DPP3, XPNPEP1, EEF1B2, NDUFAF2, FDFT1, AGPS, HNRNPDL, RPF2, ECHS1, HMOX1, ATP6V1A, LYAR, MRPL37, SNRPD3, LETM1, UBL5, CARS1, DDX27, RPS7, RHOG, LIN7C, DDX5, RPL37A, TUBB4A, PPIA, SLC25A3, SERBP1, NCOA5, DYNC1I2, RAP1A, ALDH1B1, RPL13A, DNAJC7, ARPC1B, ANP32E, FAM162A, SRSF3, IQGAP1, AKR1A1, RPS19, MGST1, DIAPH1, TPM3, RBM39, BRD2, CHMP4B, DDX17, PSMB5, PAFAH1B3, LAP3, GTPBP10, TPR, PSMD13, TBL1XR1, HSP90B1, PSMD5, GRPEL1, CAPN1, ALDOC, CDC5L, AP2A2, RAB7A, LRRC59, CLPX, RAD23B, NSF, EIF4E, PDCD11, SSR4, HIKESHI, APOA1, SRPRB, COPB1, CTNNBL1, GDI1, PPIE, ARPP19, PSIP1, NDUFA13, PTP4A2, CANX, GTF2E1, PHLDA1, HDAC1, RFC4, TFAM, BZW2, EEF1G, SNRPB2, ELOB, GNG12, SPAG9, PSMD11, CHERP, RBM4B, DYNC1LI1, CFL1, SEPTIN10, LSM4, MCM2, PPP5C, H1-2, GATAD2A, SNX3, SAP18, UBXN1, DDX56, API5, UBE2N, ECH1, RPS8, CLUH, DCPS, PAWR, UBE2K, ESD, HMOX2, OPTN, KPNA6, SNRPA, RPN2, MSH6, DCAF13, TXN, RPS16, CCDC86, AP3B1, RAP1B, RACK1, ATRX, MRPL55, CYFIP2, ME2, RPA3, SSBP1, DSG2, TRIM33, HLA-A, FAF2, MRPL11, PAK2, PIR, NAT10, ANXA6, SND1, TBCD, KTN1, CAPZB, SMARCC1, NUCLEOLIN, IK, ARHGDIA, GRHPR, RPL19, UGP2, EHD1, SET, HYOU1, ADH5, NDUFB5, LBR, NOLC1, GATD3, PRRC2C, MAP4, POP1, LACTB2, EIF3L, SRI, TSR1, HMGN3, HSPA5, VDAC2, MRPL16, MTREX, NUP160, GTF2I, TPX2, SNRPC, WARS1, TMX2, RPL38, RPL21, TUBA1C, RPL7A, C12orf57, HNRNPM, FEN1, EIF3H, CORO1B, HDDC2, APRT, EIF1AX, TOMM22, KDM3B, SLC16A1, IDI1, USP7, JUND, THRAP3, EIF2A, STRAP, ACOT9, DDX46, PRPF31, NLN, PPID, PTMA, EEF1A1, MGME1, MAPRE1, RPL10A, MAT2A, DDT, GALK1, RNPS1, EIF3M, SUZ12, HDLBP, RPLP2, ATP1A1, EIF5A, GRWD1, CTSA, RPL27A, CLTC, HSD17B4, NFKB2, ANXA1, PPP2R2A, RPL7, TBCE, SMARCE1, TXN2, HIF1A, SEC23IP, FLT4, MCM5, C5orf22, PFDN4, PIN4, FASTKD2, YWHAE, DDX23, CCDC6, NDUFV1, PLPBP, VRK1, ASPH, RBM34, TPT1, PCLAF, MACF1, CRKL, CALR, MLEC, IGF2BP3, RBM28, HSPH1, GATAD2B, SON, NUCB2, MRPL41, MTA2, NELFE, PSMB4, RPL10, UBA2, CPT1A, NOP56, MTA1, H2AC12, CLPTM1, CFL2, HSBP1, NOC2L, ZC3H15, MVD, SCP2, PDIA3, GALM, ATP6V1B2, MAP4K4, GLRX, TP53BP1, LIMA1, UBTF, PRRC2A, AP2B1, NIBAN2, CLIC4, PDIA4, NRDC, VASP, NANS, SDF2L1, HMGN1, EMG1, UBAP2L, RBSN, HIBADH, BTF3L4, RPS6, AP1G1, HMGA1, EEF2, HTATSF1, PARK7, PPIL3, NAA10, PDCD5, HSPA9, CAST, CTNNB1, SNRPB, CKS1B, S100A2, GNPNAT1, CSTF2, FH, YWHAH, UBLCP1, NARS1, TALDO1, KIF5B, TRMT1L, ARFGAP1, DKC1, DARS1, GFPT1, CAPZA1, GFUS, LARS1, KRT18, PYM1, AIMP1, PRIM1, ENY2, ROCK2, LSM2, SYMPK, CZIB, COPS2, ACSL4, DNAJA3, NIFK, COPB2, SUCLG2, MOV10, TAGLN2, SIN3A, ACO2, DHX15, G6PD, NUDT1, SEPTIN11, NUP107, RPA1, NME1, ABCD3, HSD17B10, DPYSL3, AP1B1, CD81, YWHAZ, DRAP1, RAVER1, RCN1, CTBP2, AHSG, CBX1, SF3A2, ITGB4, KIF5C, UBE2H, ELAC2, EEF1E1, RPL27, SCYL1, NPEPPS, SNRPD2, HOOK2, UQCR10, TOP1, IPO8, S100A16, COPS6, DLD, EMC2, CD2AP, TIAL1, MRPS17, RHOA, TIGAR, ZNF622, FIS1, CCT7, PHLDA2, CPSF6, RPLP1, NDRG3, DGAT1, IMPA1, DYNLL2, GBE1, RBP1, BCAS2, LARP1, IGBP1, DBI, PCYT1A, PPIL1, PSMC5, SEPTIN9, ATAD2, PHB2, UMPS, DDX24, PCNP, TJP1, NUFIP2, CKAP4, XRCC5, P4HA1, NUP85, ARPC2, RFC2, PRIM2, CEBPZ, EIF2S1, BOP1, NUDT5, MTDH, EWSR1, PSMB2, SLC38A2, TRAP1, GGH, RPL26L1, TSFM, ALDH3A2, CAB39, NACA, HLTF, BSG, LGALS3, RTRAF, ARHGAP18, UTP6, BAG2, ABCF1, PNPT1, RFC1, RPS17, KPNA4, NENF, CDK11B, TSN, GSS, TXNRD1, TOMM40, DYNLT1, PPM1G, RPRD2, FLNA, CKB, PSPC1, PSMB7, HARS1, TIMM50, RPL18, RCC1, RNH1, PEX14, GSK3B, RPL31, MDH2, DDX10, PSMC3, FAM120A, DHFR, RER1, STK39, GNL3, YTHDF3, SHMT2, NMD3, FREM3, ACTR3, VAMP2, RIC8A, SKP1, CTNNA1, RPS11, SUCLG1, MRPL15, BPTF, NDUFA5, MMS19, TCERG1, UQCRC2, ACADM, SNRPE, ACAT1, CCAR1, VPS4B, MMGT1, SULT1A4, NDUFA8, SPATS2, OSBPL8, ACSL3, PGM1, EIF3K, SGTA, SMARCC2, DOHH, CNDP2, MPHOSPH10, YLPM1, PSMC2, RPS24, PAF1, ECPAS, S100A13, ALB, SART3, ATP5F1A, ATXN2, SUCLA2, IDH1, HNRNPAB, PSMB6, COX4I1, IPO11, CHMP1A, GIGYF2, CISD1, HSPD1, PGK1, QDPR, GPX1, HSPA8, SF3A3, PPP1R8, DPYSL2, PARVA, IARS1, CAPG, GMNN, SF3B1, FUS, YWHAB, PSMA1, TPD52, NXN, NUDT12, SRSF11, NABP2, CLINT1, GSN, NT5C2, SLC3A2, CLIC1, CAPZA2, AP3M1, PDCD6, MVP, SAMHD1, IDH3G, HAT1, MYDGF, CUL4B, RAB5C, CAVIN1, SRSF6, GLOD4, CAPRIN1, RANBP1, DDA1, KRT19, MRPL45, CDK9, SRRM1, LARP7, EFTUD2, WDR46, PUS1, CSDE1, PTPN23, ETFA, YBX3, LMNB2, RPS23, RPL7L1, S100A10, PSMA6, ANXA11, DNAJA2, RPL13, ZNF638, WAPL, HDGFL2, DHX9, POLR1A, CNPY3, ARL1, ADSL, VPS26A, ATP2B1, SPCS1, GTF2F1, FUBP1, F11R, RAB1A, PAIP1, NHSL1, UBQLN2, DCTPP1, GPD2, LLPH, EIF3CL, DDX60, FARSB, COPE, PDLIM1, LLGL2, NUP62, SMNDC1, PSMF1, MSN, TUBB4B, PRPF19, VCL, NAF1, GSTK1, CYB5B, MTHFD1, KPNA3, GMPS, MDH1, LGALS1, ERLIN1, FAM114A1, USP9X, ANXA5, GGCT, EXOSC2, THUMPD1, EIF6, EIF4B, GSPT1, SRA1, STAU1, VPS18, SEPTIN7, PAXBP1, ETF1, OSBP, CCT3, COA6, UHRF1, TUBG1, PUF60, ARF5, HNRNPR, PAK1, PPP1R12A, STIP1, TMX1, RDX, GDA, CD44, JUP, NSUN2, UBE2V1, CBX5, RPL28, TIMM13, RPS9, SCPEP1, UBR4, STAT3, CHAMP1, SERPINB5, STAMBP, LRPAP1, SAFB, EEF1A2, TNPO1, PTGES2, VCPIP1, ALDH7A1, PA2G4, BCCIP, PIP4K2C, NUTF2, IGF2BP2, CCT6A, WNK1, PDAP1, SKIC8, PSMC4, GTPBP4, ANXA4, TUFM, SMC4, ATP6V1C1, BCLAF1, EIF2AK2, PLEC, TUBB, EIF5B, HSP90AA1, DR1, PLS3, MATR3, CSRP1, TSC22D1, ISOC1, TOX4, SCD, POLR2D, TARDBP, NUP93, CDYL, PYCR2, EIF4A3, PARP4, AKAP12, AHCTF1, RPL12, BYSL, DDX3X, VAMP7, PSMD3, UBE2M, MAD2L1, RPL9, NOL7, APMAP, STOML2, EDC4, PALLD, PFKM, ASNS, IDH3B, G3BP1, RPS14, STAM2, LTA4H, SEC23B, DNAJC5, HUWE1, OAT, EIF1, PCCB, ATP1B3, HSPA1A, TERF2IP, EIF5, PABPC1, CHP1, TIMM44, ARHGAP12, ADIRF, HACD3, YY1, EHD4, XPO1, ARL3, COX6A1, ATAD3A, PUM3, CLPB, PPAT, NONO, PHGDH, MESD, GNB2, SF3B3, KLC4, TXNDC5, RPL6, PTPN11, NIPSNAP1, RPL29, TARS1, POLR1C, SOAT1, SPATS2L, ELOVL1, HNRNPC, TSLIG3B, NDUFS8, RPS2, LYPLA2, MCM6, CBX3, XRCC6, SERPINH1, RPL15, H2AZ2, RANGAP1, CCT8, TKT, SNW1, HPCAL1, MRPL3, MYO1B, HEXIM1, UBE2O, PRDX5, APEX1, PGRMC1, HNRNPA2B1, EXOSC9, PSMD2, NAP1L4, KIF3A, FLII, BMS1, ISYNA1, ITPR3, CHCHD3, SCFD1, ATG4B, NOM1, NAA15, PELO, GON7, OXCT1, CDK2AP1, PGM2, PCBP3, CDCP1, PAPSS1, TRMT10C, TUBB3, KHSRP, AKAP8L, GOPC, FKBP1A, PSMD9, RUVBL1, PFKP, TRIM72, USO1, CTTN, WDR75, CACYBP, NDUFS3, IARS2, HNRNPK, SLC2A1, VDAC3, FBXO2, EIF4H, ATP5PB, ERP29, PRPF4, HSPE1, BLVRB, HECTD1, CIRBP, PNN, MPST, PSMA7, SCAF11, CHORDC1, YTHDF1, ADNP, CPSF7, AGFG1, PCBP2, ASMTL, ARL8B, STMN1, RPL32, ASCC3, AIMP2, GPI, RNF40, ANP32B, LIG1, MYH10, TUBB6, FXR2, ACTBL2, EGLN1, HINT2, HEATR1, UTP18, LUC7L, PSMD1, FSCN1, SF3A1, PLAA, CTSD, ABCE1, ECI1, MYL6, ACTR2, BTAF1, AKR1B1, MRPL12, MRPL46, ACOT7, PDHB, LDAH, GPS1, NUDT21, SLC16A3, PARN, GSR, DRG1, ILF3, JPT1, FASN, PRCP, MISP, FLNB, FBL, CENPB, CTNNA2, ACLY, RCL1, CTNND1, TMED9, NUP210, SERPINB6, ARHGEF1, BUD23, PDLIM5, RPL23, POLR2E, ARFIP1, RDH11, NDUFB11, PDIA6, PDS5B, EXOSC7, TXNDC17, ACTL6A, PRDX2, RPL3L, RPLP0, MAP2K2, PSME3, ARPC5, CPOX, PRKCSH, CPSF3, VAPB, NUDC, NDUFS1, AHSA1, SARS2, SRP14, IER3IP1, NUP133, RTN4, UGGT1, ATAD3B, PTCD3, EMD, TCOF1, PSMA4, GLUD1, EPCAM, GLRX3, ATP5F1B, CAMK2D, CMPK1, DDAH2, EDF1, HNRNPH3, CHTOP, PSMD8, S100A4, DDX1, COPA, RPL11, POLA2, RBM17, AATF, PRKDC, RO60, UTP14A, NLE1, CYC1, MYH9, AHCY, GOT1, PPP1CB, MSI2, GCN1, PTGES3, IMPDH2, PYGB, LSM12, FUBP3, IRF2BPL, SYAP1, CLPP, PCNA, PRKAR1A, IMMT, CSNK2B, DHX30, CS, DBNL, SRSF7, KPNB1, GTSF1, LRRFIP1, CSTF3, TWF1, LAMTOR5, HGS, SF1, NAP1L1, MRGBP, DNAJC9, P4HB, PSMD14, MDC1, NSFL1C, SMARCB1, PXN, KLC1, UPF1, NUP155

Column: NIHMS1528294-supplement-3.xlsx-Known_SG_prots-Previously_described_SG_proteins
Caption: 1D. To directly examine whether known SG proteins were selectively ubiquitylated upon arsenite treatment (**Table S2**)
Genes (237): HNRNPK, DHX58, HNRNPC, ATXN2, TRIM2, G3BP2, EIF3M, HNRNPH1, AHSA1, NONO, TNRC6B, LARP4, PHB2, PTK2, PUM2, XRN1, EIF2AK2, RPS19, EIF3D, CNBP, EDC4, EIF3G, ILF2, PATL1, SPATS2L, DDX1, SMN2, UPF1, EIF4B, PCBP1, CPEB2, RPS3, EIF3L, MSI1, PABPC1, ROCK1, KPNB1, MEX3A, RBM42, HNRNPM, HNRNPR, EDC3, RPS18, RNH1, RTCA, TAF15, HTT, DHX36, EIF4G3, FMR1, DCP1A, EIF3B, LARP4B, EIF3I, GSPT2, UPF2, EIF4A1, EIF5B, TDRD3, EIF4H, DAZL, HNRNPL, AGO1, DCP2, PABPC3, DDX5, SYNCRIP, RAN, EIF2S1, CALR, TIA1, OGN, EWSR1, ELAVL1, DDX39A, PABPC4, EIF3J, CCAR1, RPS6, NUCLEOLIN, TARDBP, NPM1, HSPA8, LSM12, EIF5, RNASEL, KPNA5, HNRNPA0, CELF2, HOPX, SND1, UPF3B, EIF4G2, CAPRIN1, IPO8, CYFIP2, GSPT1, ALYREF, MCRIP2, QKI, LSM1, LSM14A, YBX1, RIGI, MCRIP1, ADAR, KHDRBS1, OAS1, SMN1, DDX3X, CCR4, HNRNPAB, PURB, IGF2BP3, HNRNPD, RPL3, ATP2C1, EIF3E, AKAP9, PFN2, FXR1, ILF3, CELF1, EIF4A3, NUFIP2, SERBP1, IGF2BP2, GRB7, OGG1, EIF4E, EIF3C, MEX3B, PFN1, EIF4A2, USP6, PURA, EIF3F, EIF2S3, RHOA, PCBP2, PAN3, CIRBP, CNOT8, EIF2S2, FUBP3, G3BP1, RC3H1, PQBP1, PKP1, ELAVL4, HSPB1, YTHDF1, UPF3A, PRMT1, EIF5A, USP10, KHSRP, OAS2, PTBP1, NRG2, HNRNPA3, ANG, TNRC6A, DCP1B, EIF4G1, WDR62, PRKCA, ETF1, PUM1, FUS, CPEB3, EIF3A, CDC37, DDX39B, PABPC5, MAPK8, PAN2, EIF2A, ZFP36, DHX9, RBM4, PSPC1, HDAC6, ELAVL3, SAMD4A, RACK1, APOBEC3G, ELAVL2, CASC3, IGF2BP1, EIF5A2, RPS6KA3, MBNL1, TRAF2, STAU2, LSM14B, DAZAP2, CPEB1, TNPO1, HNRNPU, MSI2, AGO2, OGFOD1, HSP90AA1, SMG1, KPNA4, OAS3, LIN28A, ZC3HAV1, BRF1, ZBP1, FXR2, DYRK3, FUBP1, SFPQ, TRIM3, KPNA2, DDX6, RBM3, PRKRA, TIAL1, STAU1, MATR3, GBP2, YTHDF2, NXF1, EIF3K, CPEB4, ATXN2L, HNRNPA1, FASTK, PKP3, MAP1LC3A, EIF3H, PSD3, HNRNPA2B1, GIGYF2

Column: NIHMS1528294-supplement-3.xlsx-SG_prot_digly_Arsen_Fig_1E-gene_symbol
Caption: 1D. To directly examine whether known SG proteins were selectively ubiquitylated upon arsenite treatment (**Table S2**)
Genes (43): PFN2, IGF2BP3, RAN, RNH1, HNRNPK, HSP90AA1, DHX9, PCBP1, ILF2, PABPC1, EIF4A1, HNRNPA1, SYNCRIP, KPNB1, NPM1, EIF3I, RACK1, KHDRBS1, YBX1, HSPA8, NUFIP2, EIF3E, PFN1, HNRNPC, PABPC4, IGF2BP2, HNRNPD, RPS3, ILF3, PTBP1, EWSR1, PAN2, RHOA, ELAVL1, EIF3A, HSPB1, ETF1, HNRNPM, TNPO1, NONO, EIF2A, PCBP2, RPL3

Column: NIHMS1528294-supplement-3.xlsx-SG_prot_diGLY_UbE1i_Fig_2G-gene_symbol; NIHMS1528294-supplement-3.xlsx-SG_prot_diGLY_UbE1i_Fig_2G-gene_symbol_1
Caption: 1D. To directly examine whether known SG proteins were selectively ubiquitylated upon arsenite treatment (**Table S2**)
Genes (120): HSPB1, EIF4G1, TRAF2, DHX9, ELAVL1, EIF4G2, ADAR, NONO, EIF3C, HNRNPA2B1, EIF4A2, CNOT8, OGFOD1, ALYREF, PABPC1, CDC37, TNPO1, HNRNPAB, EIF3M, DDX39B, HNRNPA1, HNRNPK, LARP4B, NUFIP2, EWSR1, RAN, RACK1, RPS19, IGF2BP2, TARDBP, PFN2, SERBP1, HDAC6, PAN2, DDX3X, HNRNPA3, FXR2, SMN1, PABPC4, UPF1, EIF3D, RIGI, IGF2BP3, PCBP2, EIF4A3, NUCLEOLIN, PTBP1, MSI1, KHDRBS1, RNH1, KPNB1, FUBP3, EIF3A, KHSRP, RPL3, GSPT1, RBM4, AGO1, HNRNPR, CYFIP2, EIF3B, HSP90AA1, DDX5, HNRNPM, EIF3K, PSD3, HNRNPH1, HNRNPU, MATR3, KPNA2, G3BP2, PCBP1, EIF2A, EIF2AK2, EIF2S1, RPS3, DCP1B, SMG1, SFPQ, ATP2C1, LARP4, EIF4A1, SND1, PRMT1, EIF3I, RPS6, HSPA8, CNBP, HNRNPD, EIF3E, CCAR1, HTT, FXR1, DDX39A, RPS18, PUM1, HNRNPA0, EIF3H, RPS6KA3, HNRNPC, SYNCRIP, AGO2, LSM12, HNRNPL, DDX6, PFN1, EIF3G, EIF5A, CAPRIN1, PHB2, ILF3, USP10, DDX1, YBX1, FUBP1, G3BP1, EIF2S3, EIF3L, RHOA, ILF2
